Gene lists read by software from the paper's tables and supplementary files (Rummagene). Names were converted to human gene symbols, whatever the organism studied; row order is not kept.

Genes (615): AADACL4 ABCA12 ABCA4 ABCA7 ABCB11 ABCC8 ABI3BP ABTB3 ACOT12 ACSS1 ACTN1 ADAM32 ADAMTS1 ADAMTS12 ADAMTS18 ADAMTS20 ADGRL3 ADPGK AFF1 AGAP1 AGXT2 AKAP12 ALG10 ALG9 ALMS1 ANK2 ANKAR ANKRD24 ANKRD39 ANKRD62 ANKRD7 ANO3 APC APOL1 ARAP2 ARAP3 ARHGAP5 ARHGEF10L ARID3A ARSI ASAP2 ASCC3 ASIC2 ASTN1 ASTN2 ATF3 ATP11C ATP13A3 ATP1B4 ATP7A ATP8B4 ATRN B2M B4GALT6 BBX BCAS3 BCL10 BCL2 BCL6 BCL7A BCORL1 BEND6 BLTP2 BMP5 BMPER BRCA2 BRD2 BRD4 BRDT BTG1 BTG2 BTG3 BTN3A3 BYSL C9orf85 CA10 CACNA1E CACNA1S CALHM2 CAMK2A CAMTA1 CARD11 CASP14 CASQ2 CATSPERD CCDC30 CCDC80 CCND3 CCNH CCNI2 CD36 CD3E CD58 CD70 CD79B CDC50A CDC6 CDH18 CDH23 CDKL5 CDKN3 CELA2A CELF1 CELSR1 CELSR2 CFAP36 CFAP43 CFH CGN CHD8 CHL1 CHST9 CIITA CLEC16A CLSTN2 CMYA5 CNOT1 CNST CNTN4 CNTN6 CNTNAP2 CNTNAP5 COL15A1 COL19A1 COL25A1 COL3A1 COL4A2 COL6A3 CPN1 CPNE4 CREBBP CRLF3 CSMD3 CTCF CTNNA2 CTNND2 CTSS CTTN CUBN CUL9 CXCR4 CXCR5 CYLC1 CYLC2 CYP11B1 CYP17A1 CYP2R1 DAPP1 DARS2 DCC DDX56 DEFB113 DEFB127 DENND2C DEPDC5 DET1 DGKE DHX15 DKC1 DMD DMP1 DNAH5 DNAH8 DNAJC24 DNM1L DNM2 DNMT3B DNTTIP2 DOCK1 DOP1A DPF2 DPP10 DRG2 DSEL DSG4 DST DTNA DUSP3 EBF2 EBF3 EGLN1 EIF4A2 ELOA2 EP300 EPB41L1 EPC2 EPCIP EPHA5 EPHX1 EPS8 ETS1 EVPL EXPH5 EYS EZH2 F2RL2 F8 FAS FASTKD3 FAT2 FAT4 FBXO36 FCAMR FCSK FER1L6 FEZ1 FGB FGF20 FGFR4 FGGY FHL1 FNBP4 FOLH1 FOXO1 FREM3 FRY FYB1 G3BP2 GABRB3 GATAD2A GIN1 GK2 GNA13 GPR153 GPR17 GPR82 GRIA2 GRIP1 GRK2 GRTP1 GSDME GTF2IRD1 GYPE H1-2 H1-3 H2AC11 H2AC6 H2BC4 H2BC5 H3C4 HACE1 HAS2 HCK HDAC7 HEATR1 HFM1 HIP1 HLA-C HNRNPA1 HNRNPD HOXB2 HOXD1 HOXD3 HSD17B10 HTR2C HUWE1 HVCN1 IFT70A IKZF3 INO80 INTS10 IQGAP1 IRF1 IRF4 IRF8 ITGA6 ITPR2 ITSN1 IVNS1ABP KALRN KANSL1 KANSL1L KAT5 KCNH3 KCNK13 KCNK2 KCNS2 KCNV1 KDM4C KHK KIF13A KIF20A KIF20B KIF21A KIF27 KIR2DL1 KIR2DL4 KLHL4 KLHL6 KMT2A KMT2D L3MBTL4 LAMC3 LCA5 LDB1 LILRB1 LPCAT3 LRBA LRIG3 LRP1 LRP10 LRP12 LRP1B LRRC27 LRRC9 LRRK1 LRRN3 LTK MAGEB18 MAGEC1 MALT1 MAML1 MAN2A2 MAP2 MAP3K8 MAP4K1 MAP4K5 MAPKAPK5 MAPRE3 MARCHF10 MAST1 MATN4 MBTPS1 MCTP2 MCU MED20 METTL15 MKI67 MKLN1 MLLT10 MMP14 MOG MORF4L2 MPDZ MRGPRX4 MS4A1 MTERF1 MTR MUC16 MUC5B MYD88 MYH7 MYL1 MYLK MYO3B MYO5B MYOM1 MYOM2 MYRIP NALF1 NAP1L3 NCOA7 NCSTN NDUFAF3 NEBL NEK10 NEUROD6 NEXMIF NFKB2 NFU1 NGF NKAP NLRP11 NLRP12 NMD3 NOLC1 NPFF NPPB NPR2 NPSR1 NR3C1 NRAP NRIP1 NRK NUP210L NUTM1 OGFRL1 OGT OR10S1 OR1A1 OR2A12 OR2A25 OR2T5 OR4C6 OR51B5 OR5T3 OR8H2 P2RY8 PACS1 PANX3 PARD3 PARP15 PASK PATJ PAXIP1 PBDC1 PBRM1 PCDH15 PCDH7 PCDHA8 PCLO PCSK5 PDGFRL PDS5B PDSS2 PDZD2 PDZRN4 PELO PHLPP1 PIAS2 PIK3CD PIM1 PKD1L1 PKHD1 PLCB1 PLCE1 PLCG2 PLCXD3 PLD3 PLOD2 PNP POLR1D POM121L2 POMK POSTN POTEA POTEC POTEH POU3F4 PPID PPM1N PPP1R3A PPP1R3F PPP1R9A PPP2R1B PPP2R5D PRG2 PRPF8 PRR27 PRR32 PRRT2 PRSS54 PSG9 PTPRD PTPRE PWWP3A PXDN QRICH2 RAD51B RALGAPB RALYL RAPGEF1 RAPGEF2 RBBP4 RBL2 RBM25 RBM39 RBM6 RCAN3 REG1A RERE RFTN1 RFX7 RFXAP RHBDL2 RIMS1 RIMS2 RNF135 RNF17 RNF213 ROBO2 ROCK2 ROPN1L RPL12 RPN2 RPS20 RPS24 RXFP1 RYR2 SALL4 SAMD9 SATB2 SCAPER SCFD2 SCLY SDR16C5 SEC23IP SELENBP1 SEMA5A SEMA7A SENP6 SERPINB3 SETDB1 SFRP4 SFSWAP SGCB SGK1 SH3KBP1 SH3RF2 SHISA2 SI SIAE SIK3 SIN3A SLC13A1 SLC1A3 SLC25A21 SLC25A43 SLC2A9 SLC3A1 SLC6A4 SLC7A9 SLC9A4 SLCO1B3 SLIT1 SMG6 SMG7 SNX19 SORCS3 SP4 SPAG6 SPEF2 SPTB SPTBN5 SRSF3 ST8SIA1 STAT3 STAT6 STEAP2 STK4 STON2 STRBP STRIP2 STT3A STYXL2 SUOX SUPT5H SUSD4 SYNE1 SYPL1 TACR1 TAF1 TCF4 TDRD5 TET2 TGFBR1 THNSL1 THPO TIAM2 TLE4 TMEM17 TMEM209 TNFAIP3 TNFRSF14 TNFRSF1A TP53 TRAK2 TRIM49 TRIM64B TRIM67 TRIM69 TRO TRPM1 TRPS1 TTC27 TTLL8 TTN TYR UBAP2 UBE4B UBQLN3 UBR3 UCP3 UGDH UGGT1 UGT1A6 ULK4 UNC13B UQCC2 URB2 VMA21 VN1R1 VPS13A VRTN WDFY3 WDR53 WDR76 WDSUB1 WLS WSCD1 XIRP2 XPNPEP3 YEATS2 YWHAQ ZC3H18 ZFHX3 ZFHX4 ZFP42 ZFYVE16 ZMYM6 ZNF134 ZNF214 ZNF521 ZNF567 ZNF584 ZNF608 ZNF678 ZNF708 ZNF716 ZNF724 ZNF726 ZNF800 ZNF98 ZSWIM8 ZZEF1
Column: NIHMS313098-supplement-5.xls-Supplementary_Table_S6_-_recurr-Unnamed_0

Genes (615): AADACL4 ABCA12 ABCA4 ABCA7 ABCB11 ABCC8 ABI3BP ABTB3 ACBD6 ACOT12 ACSS1 ACTN1 ADAM32 ADAMTS1 ADAMTS12 ADAMTS18 ADAMTS20 ADGRL3 ADPGK AFF1 AGAP1 AGXT2 AKAP12 ALG10 ALG9 ALMS1 ANK2 ANKAR ANKRD24 ANKRD39 ANKRD7 ANO3 APC APOL1 ARAP2 ARAP3 ARHGAP5 ARHGEF10L ARID3A ARSI ASAP2 ASCC3 ASIC2 ASTN1 ASTN2 ATF3 ATP11C ATP13A3 ATP1B4 ATP7A ATP8B4 ATRN B2M B4GALT6 BBX BCAS3 BCL10 BCL2 BCL6 BCL7A BCORL1 BEND6 BLTP2 BMP5 BMPER BRCA2 BRD2 BRD4 BRDT BTG1 BTG2 BTG3 BTN3A3 BYSL C9orf85 CA10 CACNA1E CACNA1S CALHM2 CAMK2A CAMTA1 CARD11 CASP14 CASQ2 CATSPERD CCDC80 CCND3 CCNH CCNI2 CD36 CD3E CD58 CD70 CD79B CDC50A CDC6 CDH18 CDH23 CDKL5 CDKN3 CELF1 CELSR1 CELSR2 CFAP36 CFAP43 CFH CGN CHD8 CHL1 CHST9 CIITA CLEC16A CLSTN2 CMYA5 CNOT1 CNST CNTN4 CNTN6 CNTNAP2 CNTNAP5 COL15A1 COL19A1 COL25A1 COL3A1 COL4A2 COL6A3 CPN1 CPNE4 CREBBP CRLF3 CSMD3 CTCF CTNNA2 CTNND2 CTSS CTTN CUBN CUL9 CXCR4 CXCR5 CYLC1 CYLC2 CYP11B1 CYP17A1 CYP2R1 DAPP1 DARS2 DCC DDX56 DEFB113 DEFB127 DENND2C DEPDC5 DET1 DGKE DHX15 DKC1 DMD DMP1 DNAH5 DNAH8 DNAJC24 DNM1L DNM2 DNMT3B DNTTIP2 DOCK1 DOP1A DPF2 DPP10 DRG2 DSEL DSG4 DST DTNA DUSP3 EBF2 EBF3 EGLN1 EIF4A2 ELOA2 EP300 EPB41L1 EPC2 EPCIP EPHA5 EPHX1 EPS8 ETS1 EVPL EXPH5 EYS EZH2 F2RL2 F8 FAS FASTKD3 FAT2 FAT4 FBXO36 FCAMR FCSK FER1L6 FEZ1 FGB FGF20 FGFR4 FGGY FHL1 FNBP4 FOLH1 FOXO1 FREM3 FRY FYB1 G3BP2 GABRB3 GATAD2A GDF10 GIN1 GK2 GNA13 GPR153 GPR17 GPR82 GRIA2 GRIN2B GRIP1 GRK2 GRTP1 GSDME GTF2IRD1 GYPE H1-2 H1-3 H2AC11 H2AC6 H2BC14 H2BC17 H2BC5 H3C10 H3C3 H3C4 HACE1 HAS2 HCK HDAC7 HEATR1 HFM1 HIP1 HLA-C HNRNPA1 HNRNPD HOXB2 HOXD1 HOXD3 HSD17B10 HTR2C HUWE1 HVCN1 IFT70A IKZF3 INO80 INTS10 IQGAP1 IRF1 IRF4 IRF8 ITGA6 ITPR2 ITSN1 IVNS1ABP KALRN KANSL1 KANSL1L KAT5 KCNH3 KCNK13 KCNK2 KCNS2 KCNV1 KDM4C KHK KIF13A KIF20A KIF20B KIF21A KIF27 KIR2DL4 KLHL4 KLHL6 KMT2A L3MBTL4 LAMC3 LCA5 LDB1 LILRB1 LPCAT3 LRBA LRIG3 LRP1 LRP10 LRP12 LRP1B LRRC27 LRRC9 LRRK1 LRRN3 LTK MAGEB18 MAGEC1 MALT1 MAML1 MAN2A2 MAP2 MAP3K8 MAP4K1 MAP4K5 MAPKAPK5 MAPRE3 MARCHF10 MAST1 MATN4 MBTPS1 MCTP2 MCU MED20 MEF2B METTL15 MKI67 MKLN1 MLLT10 MMP14 MORF4L2 MPDZ MRGPRX4 MS4A1 MTERF1 MTR MUC16 MUC5B MYD88 MYH7 MYL1 MYLK MYO3B MYO5B MYOM1 MYOM2 MYRIP NALF1 NAP1L3 NCOA7 NCSTN NDUFAF3 NEBL NEFL NEK10 NEUROD6 NEXMIF NFKB2 NFU1 NGF NKAP NLRP11 NLRP12 NMD3 NOLC1 NPFF NPPB NPR2 NPSR1 NR3C1 NRAP NRIP1 NRK NUP210L NUTM1 OGFRL1 OGT OR10S1 OR12D2 OR1A1 OR2A12 OR2A25 OR2T5 OR4C6 OR51B5 OR5M1 OR5T3 OR8B2 OR8H2 P2RY8 PACS1 PANX3 PARD3 PARP15 PASK PATJ PAXIP1 PBDC1 PBRM1 PCDH15 PCDH7 PCDHA8 PCLO PCSK5 PDGFRL PDS5B PDSS2 PDZD2 PDZRN4 PELO PHLPP1 PIAS2 PIK3CD PIM1 PKD1L1 PKHD1 PLCB1 PLCE1 PLCG2 PLCXD3 PLD3 PLOD2 POLR1D POM121L2 POSTN POTEA POTEC POTEH POU3F4 PPID PPP1R3A PPP1R3F PPP1R9A PPP2R1B PPP2R5D PRG2 PRKDC PRPF8 PRR27 PRR32 PRRT2 PSG9 PTPRD PTPRE PXDN QRICH2 RAD51B RALGAPB RALYL RAPGEF1 RAPGEF2 RBBP4 RBL2 RBM25 RBM39 RBM6 RCAN3 REG1B RERE RFTN1 RFX7 RFXAP RHBDL2 RHEX RIMS1 RIMS2 RNF115 RNF135 RNF17 RNF213 ROBO2 ROCK2 ROPN1L RPN2 RPS20 RPS24 RXFP1 RYR2 S1PR2 SALL4 SAMD9 SATB2 SCAPER SCFD2 SCLY SDR16C5 SEC23IP SELENBP1 SEMA5A SEMA7A SENP6 SERPINB4 SETDB1 SFRP4 SFSWAP SGCB SGK1 SH3KBP1 SH3RF2 SHISA2 SI SIAE SIN3A SLC13A1 SLC1A3 SLC25A21 SLC25A43 SLC2A9 SLC3A1 SLC6A4 SLC7A9 SLC9A4 SLCO1B3 SLIT1 SMG6 SMG7 SNX19 SORCS3 SP4 SPAG6 SPEF2 SPIB SPTB SPTBN5 SRSF3 ST8SIA1 STAT3 STAT6 STEAP2 STK4 STON2 STRBP STRIP2 STT3A SUOX SUPT5H SUSD4 SYNE1 SYPL1 TACR1 TAF1 TCF4 TDRD5 TET2 TGFBR1 THNSL1 THPO TIAM2 TLE4 TMEM17 TMEM209 TNFAIP3 TNFRSF14 TNFRSF1A TP53 TRAK2 TRIM49 TRIM67 TRIM69 TRO TRPM1 TRPS1 TTC27 TTLL8 TTN TUBB3 UBAP2 UBE4B UBQLN3 UBR3 UCP3 UGDH UGGT1 UGT1A9 ULK4 UNC13B UQCC2 URB2 VMA21 VN1R1 VPS13A VRTN WDFY3 WDR53 WDR76 WDSUB1 WLS WSCD1 XIRP2 XPNPEP3 YEATS2 YWHAQ ZC3H18 ZFHX3 ZFHX4 ZFP42 ZFYVE16 ZMYM6 ZNF134 ZNF214 ZNF324B ZNF432 ZNF521 ZNF567 ZNF608 ZNF678 ZNF708 ZNF716 ZNF724 ZNF800 ZSWIM8 ZZEF1
Column: NIHMS313098-supplement-5.xls-Supplementary_Table_S6_-_recurr-Unnamed_1

Genes (48): AFF1 AQR BCL2 BCL6 BCL7A CARD11 CARS1 CCND3 CENPP CREBBP CSTF2T DBN1 DDX56 EGLN1 EZH2 FAT4 FOXO1 GCN1 GNA13 GTF3C1 HLA-C HNRNPA1 IFNGR2 IKZF3 KMT2D LSP1 MAST1 MEF2C MKI67 NCKAP1L PCDHGA2 PLCG2 PRDM15 PSAP RBM39 RFTN1 RFX7 RNF14 SMG6 SNRNP200 SOS2 SPTBN1 STAT6 TNFAIP3 TP53 TSEN54 USP34 ZMYND8
Column: NIHMS313098-supplement-10.xls-cell_line_mutations_txt-Ensembl_gene
Caption: we sequenced tumour DNA and/or RNA from 117 tumour samples and 10 cell lines (**Supplementary Tables S1 and S2**)

Genes (48): AFF1 AQR BCL2 BCL6 BCL7A CARD11 CARS1 CCND3 CENPP CREBBP CSTF2T DBN1 DDX56 EGLN1 EZH2 FAT4 FOXO1 GCN1 GNA13 GTF3C1 HLA-C HNRNPA1 IFNGR2 IKZF3 LSP1 MAST1 MEF2B MEF2C MKI67 NCKAP1L PCDHGC5 PLCG2 PRDM15 PSAP RBM39 RFTN1 RFX7 RNF14 SMG6 SNRNP200 SOS2 SPTBN1 STAT6 TNFAIP3 TP53 TSEN54 USP34 ZMYND8
Column: NIHMS313098-supplement-10.xls-cell_line_mutations_txt-Gene_name
Caption: we sequenced tumour DNA and/or RNA from 117 tumour samples and 10 cell lines (**Supplementary Tables S1 and S2**)

Genes (613): AADACL4 ABCA12 ABCA4 ABCA7 ABCB11 ABCC8 ABI3BP ABTB3 ACOT12 ACSS1 ACTN1 ADAM32 ADAMTS1 ADAMTS12 ADAMTS18 ADAMTS20 ADGRL3 ADPGK AFF1 AGAP1 AGXT2 AKAP12 ALG10 ALG9 ALMS1 ANK2 ANKAR ANKRD24 ANKRD39 ANKRD62 ANKRD7 ANO3 APC APOL1 ARAP2 ARAP3 ARHGAP5 ARHGEF10L ARID3A ARSI ASAP2 ASCC3 ASIC2 ASTN1 ASTN2 ATF3 ATP11C ATP13A3 ATP1B4 ATP7A ATP8B4 ATRN B2M B4GALT6 BBX BCAS3 BCL10 BCL2 BCL6 BCORL1 BEND6 BLTP2 BMP5 BMPER BRCA2 BRD2 BRD4 BRDT BTG1 BTG2 BTG3 BTN3A3 BYSL C9orf85 CA10 CACNA1E CACNA1S CALHM2 CAMK2A CAMTA1 CARD11 CASP14 CASQ2 CATSPERD CCDC30 CCDC80 CCND3 CCNH CCNI2 CD36 CD3E CD58 CD70 CD79B CDC50A CDC6 CDH18 CDH23 CDKL5 CDKN3 CELA2A CELF1 CELSR1 CELSR2 CFAP36 CFAP43 CFH CGN CHD8 CHL1 CHST9 CIITA CLEC16A CLSTN2 CMYA5 CNOT1 CNST CNTN4 CNTN6 CNTNAP2 CNTNAP5 COL15A1 COL19A1 COL25A1 COL3A1 COL4A2 COL6A3 CPN1 CPNE4 CREBBP CRLF3 CSMD3 CTCF CTNNA2 CTNND2 CTSS CTTN CUBN CUL9 CXCR4 CXCR5 CYLC1 CYLC2 CYP11B1 CYP17A1 CYP2R1 DAPP1 DARS2 DCC DDX56 DEFB113 DEFB127 DENND2C DEPDC5 DET1 DHX15 DKC1 DMD DMP1 DNAH5 DNAH8 DNAJC24 DNM1L DNM2 DNMT3B DNTTIP2 DOCK1 DOP1A DPF2 DPP10 DRG2 DSEL DSG4 DST DTNA DUSP3 EBF2 EBF3 EGLN1 EIF4A2 ELOA2 EP300 EPB41L1 EPC2 EPCIP EPHA5 EPHX1 EPS8 ETS1 EVPL EXPH5 EYS EZH2 F2RL2 F8 FAS FASTKD3 FAT2 FAT4 FBXO36 FCAMR FCSK FER1L6 FEZ1 FGB FGF20 FGFR4 FGGY FHL1 FNBP4 FOLH1 FOXO1 FREM3 FRY FYB1 G3BP2 GABRB3 GATAD2A GIN1 GK2 GNA13 GPR153 GPR17 GPR82 GRIA2 GRIP1 GRK2 GRTP1 GSDME GTF2IRD1 GYPE H1-2 H1-3 H2AC11 H2AC6 H2BC4 H2BC5 H3C4 HACE1 HAS2 HCK HDAC7 HEATR1 HFM1 HIP1 HLA-C HNRNPA1 HNRNPD HOXB2 HOXD1 HOXD3 HSD17B10 HTR2C HUWE1 HVCN1 IFT70A IKZF3 INO80 INTS10 IQGAP1 IRF1 IRF4 IRF8 ITGA6 ITPR2 ITSN1 IVNS1ABP KALRN KANSL1 KANSL1L KAT5 KCNH3 KCNK13 KCNK2 KCNS2 KCNV1 KDM4C KHK KIF13A KIF20A KIF20B KIF21A KIF27 KIR2DL1 KIR2DL4 KLHL4 KLHL6 KMT2A KMT2D L3MBTL4 LAMC3 LCA5 LDB1 LILRB1 LPCAT3 LRBA LRIG3 LRP1 LRP10 LRP12 LRP1B LRRC27 LRRC9 LRRK1 LRRN3 LTK MAGEB18 MAGEC1 MALT1 MAML1 MAN2A2 MAP2 MAP3K8 MAP4K1 MAP4K5 MAPKAPK5 MAPRE3 MARCHF10 MAST1 MATN4 MBTPS1 MCTP2 MCU MED20 METTL15 MKI67 MKLN1 MLLT10 MMP14 MOG MORF4L2 MPDZ MRGPRX4 MS4A1 MTERF1 MTR MUC16 MUC5B MYD88 MYH7 MYL1 MYLK MYO3B MYO5B MYOM1 MYOM2 MYRIP NALF1 NAP1L3 NCOA7 NCSTN NDUFAF3 NEBL NEK10 NEUROD6 NEXMIF NFKB2 NFU1 NGF NKAP NLRP11 NLRP12 NMD3 NOLC1 NPFF NPPB NPR2 NPSR1 NR3C1 NRAP NRIP1 NRK NUP210L NUTM1 OGFRL1 OGT OR10S1 OR1A1 OR2A12 OR2A25 OR2T5 OR4C6 OR51B5 OR5T3 OR8H2 P2RY8 PACS1 PANX3 PARD3 PARP15 PASK PATJ PAXIP1 PBDC1 PBRM1 PCDH15 PCDH7 PCDHA8 PCLO PCSK5 PDGFRL PDS5B PDSS2 PDZD2 PDZRN4 PELO PHLPP1 PIAS2 PIK3CD PIM1 PKD1L1 PKHD1 PLCB1 PLCE1 PLCG2 PLCXD3 PLD3 PLOD2 PNP POLR1D POM121L2 POMK POSTN POTEA POTEC POTEH POU3F4 PPID PPM1N PPP1R3A PPP1R3F PPP1R9A PPP2R1B PPP2R5D PRG2 PRPF8 PRR27 PRR32 PRRT2 PRSS54 PSG9 PTPRD PTPRE PWWP3A PXDN QRICH2 RAD51B RALGAPB RALYL RAPGEF1 RAPGEF2 RBBP4 RBL2 RBM25 RBM39 RBM6 RCAN3 REG1A RERE RFTN1 RFX7 RFXAP RHBDL2 RIMS1 RIMS2 RNF135 RNF17 RNF213 ROBO2 ROCK2 ROPN1L RPL12 RPN2 RPS20 RPS24 RXFP1 RYR2 SALL4 SAMD9 SATB2 SCAPER SCFD2 SCLY SDR16C5 SEC23IP SELENBP1 SEMA5A SEMA7A SENP6 SERPINB3 SETDB1 SFRP4 SFSWAP SGCB SGK1 SH3KBP1 SH3RF2 SHISA2 SI SIAE SIK3 SIN3A SLC13A1 SLC1A3 SLC25A21 SLC25A43 SLC2A9 SLC3A1 SLC6A4 SLC7A9 SLC9A4 SLCO1B3 SLIT1 SMG6 SMG7 SNX19 SORCS3 SP4 SPAG6 SPEF2 SPTB SPTBN5 SRSF3 ST8SIA1 STAT3 STAT6 STEAP2 STK4 STON2 STRBP STRIP2 STT3A STYXL2 SUOX SUPT5H SUSD4 SYNE1 SYPL1 TACR1 TAF1 TCF4 TDRD5 TET2 TGFBR1 THNSL1 THPO TIAM2 TLE4 TMEM17 TMEM209 TNFAIP3 TNFRSF14 TNFRSF1A TP53 TRAK2 TRIM49 TRIM64B TRIM67 TRIM69 TRO TRPM1 TRPS1 TTC27 TTLL8 TTN TYR UBAP2 UBE4B UBQLN3 UBR3 UCP3 UGDH UGGT1 UGT1A6 ULK4 UNC13B UQCC2 URB2 VMA21 VN1R1 VPS13A VRTN WDFY3 WDR53 WDR76 WDSUB1 WLS WSCD1 XIRP2 XPNPEP3 YEATS2 YWHAQ ZC3H18 ZFHX3 ZFHX4 ZFP42 ZFYVE16 ZMYM6 ZNF134 ZNF214 ZNF521 ZNF567 ZNF584 ZNF608 ZNF678 ZNF708 ZNF716 ZNF724 ZNF726 ZNF800 ZNF98 ZSWIM8 ZZEF1
Column: NIHMS313098-supplement-6.xls-table_1_validation_with_RNA_seq-Ensembl_id

Genes (612): AADACL4 ABCA12 ABCA4 ABCA7 ABCB11 ABCC8 ABI3BP ABTB3 ACBD6 ACOT12 ACSS1 ACTN1 ADAM32 ADAMTS1 ADAMTS12 ADAMTS18 ADAMTS20 ADGRL3 ADPGK AFF1 AGAP1 AGXT2 AKAP12 ALG10 ALG9 ALMS1 ANK2 ANKAR ANKRD24 ANKRD39 ANKRD7 ANO3 APC APOL1 ARAP2 ARAP3 ARHGAP5 ARHGEF10L ARID3A ARSI ASAP2 ASCC3 ASIC2 ASTN1 ASTN2 ATF3 ATP11C ATP13A3 ATP1B4 ATP7A ATP8B4 ATRN B2M B4GALT6 BBX BCAS3 BCL10 BCL2 BCL6 BCORL1 BEND6 BLTP2 BMP5 BMPER BRCA2 BRD2 BRD4 BRDT BTG1 BTG2 BTG3 BTN3A3 BYSL C9orf85 CA10 CACNA1E CACNA1S CALHM2 CAMK2A CAMTA1 CARD11 CASP14 CASQ2 CATSPERD CCDC80 CCND3 CCNH CCNI2 CD36 CD3E CD58 CD70 CD79B CDC50A CDC6 CDH18 CDH23 CDKL5 CDKN3 CELF1 CELSR1 CELSR2 CFAP36 CFAP43 CFH CGN CHD8 CHL1 CHST9 CIITA CLEC16A CLSTN2 CMYA5 CNOT1 CNST CNTN4 CNTN6 CNTNAP2 CNTNAP5 COL15A1 COL19A1 COL25A1 COL3A1 COL4A2 COL6A3 CPN1 CPNE4 CREBBP CRLF3 CSMD3 CTCF CTNNA2 CTNND2 CTSS CTTN CUBN CUL9 CXCR4 CXCR5 CYLC1 CYLC2 CYP11B1 CYP17A1 CYP2R1 DAPP1 DARS2 DCC DDX56 DEFB113 DEFB127 DENND2C DEPDC5 DET1 DHX15 DKC1 DMD DMP1 DNAH5 DNAH8 DNAJC24 DNM1L DNM2 DNMT3B DNTTIP2 DOCK1 DOP1A DPF2 DPP10 DRG2 DSEL DSG4 DST DTNA DUSP3 EBF2 EBF3 EGLN1 EIF4A2 ELOA2 EP300 EPB41L1 EPC2 EPCIP EPHA5 EPHX1 EPS8 ETS1 EVPL EXPH5 EYS EZH2 F2RL2 F8 FAS FASTKD3 FAT2 FAT4 FBXO36 FCAMR FCSK FER1L6 FEZ1 FGB FGF20 FGFR4 FGGY FHL1 FNBP4 FOLH1 FOXO1 FREM3 FRY FYB1 G3BP2 GABRB3 GATAD2A GDF10 GFOD1 GIN1 GK2 GNA13 GPR153 GPR17 GPR82 GRIA2 GRIN2B GRIP1 GRK2 GRTP1 GSDME GTF2IRD1 GYPE H1-2 H1-3 H2AC11 H2AC6 H2BC14 H2BC17 H2BC5 H3C10 H3C3 H3C4 HACE1 HAS2 HCK HDAC7 HEATR1 HFM1 HIP1 HLA-C HNRNPA1 HNRNPD HOXB2 HOXD1 HOXD3 HSD17B10 HTR2C HUWE1 HVCN1 IFT70A IKZF3 INO80 INTS10 IQGAP1 IRF1 IRF4 IRF8 ITGA6 ITPR2 ITSN1 IVNS1ABP KALRN KANSL1 KANSL1L KAT5 KCNH3 KCNK13 KCNK2 KCNS2 KCNV1 KDM4C KHK KIF13A KIF20A KIF20B KIF21A KIF27 KIR2DL4 KLHL4 KLHL6 KMT2A L3MBTL4 LAMC3 LCA5 LDB1 LILRB1 LPCAT3 LRBA LRIG3 LRP1 LRP10 LRP12 LRP1B LRRC27 LRRC9 LRRK1 LRRN3 LTK MAGEB18 MAGEC1 MALT1 MAML1 MAN2A2 MAP2 MAP3K8 MAP4K1 MAP4K5 MAPKAPK5 MAPRE3 MAST1 MATN4 MBTPS1 MCTP2 MCU MED20 MEF2B METTL15 MKI67 MKLN1 MLLT10 MMP14 MORF4L2 MPDZ MRGPRX4 MS4A1 MTERF1 MTR MUC16 MUC5B MYD88 MYH7 MYL1 MYLK MYO3B MYO5B MYOM1 MYOM2 MYRIP NALF1 NAP1L3 NCOA7 NCSTN NDUFAF3 NEBL NEFL NEK10 NEUROD6 NEXMIF NFKB2 NFU1 NGF NKAP NLRP11 NLRP12 NMD3 NOLC1 NPFF NPPB NPR2 NPSR1 NR3C1 NRAP NRIP1 NRK NUP210L NUTM1 OGFRL1 OGT OR10S1 OR1A1 OR2A12 OR2A25 OR2T5 OR4C6 OR51B5 OR5M1 OR5T3 OR8B2 OR8H2 P2RY8 PACS1 PANX3 PARD3 PARP15 PASK PATJ PAXIP1 PBDC1 PBRM1 PCDH15 PCDH7 PCDHA8 PCLO PCSK5 PDGFRL PDS5B PDSS2 PDZD2 PDZRN4 PELO PHLPP1 PIAS2 PIK3CD PIM1 PKD1L1 PKHD1 PLCB1 PLCE1 PLCG2 PLCXD3 PLD3 PLOD2 POLR1D POM121L2 POSTN POTEA POTEC POTEH POU3F4 PPID PPP1R3A PPP1R3F PPP1R9A PPP2R1B PPP2R5D PRG2 PRKDC PRPF8 PRR27 PRR32 PRRT2 PSG9 PTPRD PTPRE PXDN QRICH2 RAD51B RALGAPB RALYL RAPGEF1 RAPGEF2 RBBP4 RBL2 RBM25 RBM39 RBM6 RCAN3 REG1B RERE RFTN1 RFX7 RFXAP RHBDL2 RHEX RIMS1 RIMS2 RNF115 RNF135 RNF17 RNF213 ROBO2 ROCK2 ROPN1L RPN2 RPS20 RPS24 RXFP1 RYR2 S1PR2 SALL4 SAMD9 SATB2 SCAPER SCFD2 SCLY SDR16C5 SEC23IP SELENBP1 SEMA5A SEMA7A SENP6 SERPINB4 SETDB1 SFRP4 SFSWAP SGCB SGK1 SH3KBP1 SH3RF2 SHISA2 SI SIAE SIN3A SLC13A1 SLC1A3 SLC25A21 SLC25A43 SLC2A9 SLC3A1 SLC6A4 SLC7A9 SLC9A4 SLCO1B3 SLIT1 SMG6 SMG7 SNX19 SORCS3 SP4 SPAG6 SPEF2 SPIB SPTB SPTBN5 SRSF3 ST8SIA1 STAT3 STAT6 STEAP2 STK4 STON2 STRBP STRIP2 STT3A SUOX SUPT5H SUSD4 SYNE1 SYPL1 TACR1 TAF1 TCF4 TDRD5 TET2 TGFBR1 THNSL1 THPO TIAM2 TLE4 TMEM17 TMEM209 TNFAIP3 TNFRSF14 TNFRSF1A TP53 TRAK2 TRIM49 TRIM67 TRIM69 TRO TRPM1 TRPS1 TTC27 TTLL8 TTN TUBB3 UBAP2 UBE4B UBQLN3 UBR3 UCP3 UGDH UGGT1 UGT1A9 ULK4 UNC13B UQCC2 URB2 VMA21 VN1R1 VPS13A VRTN WDFY3 WDR53 WDR76 WDSUB1 WLS WSCD1 XIRP2 XPNPEP3 YEATS2 YWHAQ ZC3H18 ZFHX3 ZFHX4 ZFP42 ZFYVE16 ZMYM6 ZNF134 ZNF214 ZNF324B ZNF432 ZNF521 ZNF567 ZNF608 ZNF678 ZNF708 ZNF716 ZNF724 ZNF800 ZSWIM8 ZZEF1
Column: NIHMS313098-supplement-6.xls-table_1_validation_with_RNA_seq-Gene_symbol

Genes (56): ABCA7 ALG10 B2M BBX BCAS3 BCL10 BCL2 BCL6 BTG1 CARD11 CCND3 CD70 CD79B CDC50A CIITA CNOT1 CREBBP CXCR5 DNM2 EP300 ETS1 EZH2 FAS GNA13 H1-2 H2AC6 HDAC7 IQGAP1 IRF4 IRF8 ITPR2 KDM4C KLHL6 LPCAT3 LRRK1 MALT1 MAP4K1 MEF2B MYD88 NLRP11 NMD3 NR3C1 PACS1 PASK PDS5B PIM1 RAPGEF1 RFTN1 RNF135 SENP6 SGK1 STAT3 STAT6 TNFRSF14 TP53 TTC27
Column: NIHMS313098-supplement-7.xls-Sheet1-Gene

Genes (97): ABCA7 B2M BBX BCAS3 BCL10 BCL2 BCL6 BLTP2 BTG1 BTG2 CARD11 CCND3 CD58 CD70 CD79B CDC50A CIITA CMYA5 CNOT1 COL4A2 CREBBP CTCF CXCR5 DMD DNAH8 DNM2 EP300 ETS1 EZH2 FAS FAT2 FOXO1 GNA13 GPR153 H1-2 H1-3 H2AC11 H2AC6 H2BC4 H2BC5 H3C4 HCK HDAC7 HUWE1 IQGAP1 IRF4 IRF8 ITPR2 ITSN1 KDM4C KIF20B KLHL6 KMT2D LRRK1 MALT1 MAP4K1 MCTP2 MPDZ MTERF1 MTR MUC16 MYD88 NLRP11 NMD3 NR3C1 P2RY8 PACS1 PASK PAXIP1 PDS5B PIM1 POSTN PXDN RAPGEF1 RBL2 RFTN1 RNF135 RNF213 SAMD9 SCLY SENP6 SGK1 SMG7 SPEF2 STAT3 STAT6 STRIP2 TAF1 TET2 TLE4 TNFRSF14 TP53 TTC27 UBAP2 WDFY3 ZFHX3 ZNF134
Column: NIHMS313098-supplement-8.xls-Sheet1-Ensembl_id

Genes (98): ABCA7 B2M BBX BCAS3 BCL10 BCL2 BCL6 BLTP2 BTG1 BTG2 CARD11 CCND3 CD58 CD70 CD79B CDC50A CIITA CMYA5 CNOT1 COL4A2 CREBBP CTCF CXCR5 DMD DNAH8 DNM2 EP300 ETS1 EZH2 FAS FAT2 FOXO1 GNA13 GPR153 H1-2 H1-3 H2AC11 H2AC6 H2BC17 H2BC5 H3C4 HCK HDAC7 HUWE1 IQGAP1 IRF4 IRF8 ITPR2 ITSN1 KDM4C KIF20B KLHL6 LRRK1 MALT1 MAP4K1 MCTP2 MEF2B MPDZ MTERF1 MTR MUC16 MYD88 NLRP11 NMD3 NR3C1 P2RY8 PACS1 PASK PAXIP1 PDS5B PIM1 POSTN PRKDC PXDN RAPGEF1 RBL2 RFTN1 RNF135 RNF213 SAMD9 SCLY SENP6 SGK1 SMG7 SPEF2 STAT3 STAT6 STRIP2 TAF1 TET2 TLE4 TNFRSF14 TP53 TTC27 UBAP2 WDFY3 ZFHX3 ZNF134
Column: NIHMS313098-supplement-8.xls-Sheet1-Gene

Paper: PMC3210554
